Source: Rummagene, which extracts columns of genes from supplementary tables. Genes are given as human symbols even where the study used another organism, and not in the table's order.

Genes (489): AARS2, ABCC6, ABCC9, ACAD8, ACAD9, ACADM, ACADS, ACADVL, ACTA1, ACTC1, ACTN2, ADCY5, AFG3L2, AGK, AGL, AHCY, AIFM1, AIP, AK2, ALG1, ALMS1, ANKS6, APTX, ARSB, ATP5F1A, ATP5F1B, ATP5F1C, ATP5F1D, ATP5F1E, ATP5IF1, ATP5MC1, ATP5MC2, ATP5MC3, ATP5ME, ATP5MF, ATP5MG, ATP5MGL, ATP5PB, ATP5PD, ATP5PF, ATP5PO, ATPAF1, ATPAF2, AUH, BAG3, BBS2, BCS1L, BOLA3, BRAF, BSCL2, CALR3, CARS2, CASQ1, CAV3, CDKN1C, CHKB, CISD2, COA1, COA3, COA5, COA6, COA8, COG7, COL7A1, COQ10A, COQ10B, COQ2, COQ3, COQ4, COQ5, COQ6, COQ7, COQ8A, COQ8B, COQ9, COX10, COX11, COX14, COX15, COX17, COX18, COX19, COX20, COX4I1, COX4I2, COX5A, COX5B, COX6A1, COX6A2, COX6B1, COX6B2, COX6C, COX7A1, COX7A2, COX7B, COX7B2, COX7C, COX8A, COX8C, COXFA4, COXFA4L2, CPT1A, CPT2, CRYAB, CSRP3, CTNS, CYBA, CYBB, CYC1, CYCS, D2HGDH, DAP3, DARS2, DCAF8, DES, DGUOK, DLAT, DLD, DMD, DNA2, DNAJC19, DNM1L, DOLK, DPM3, DSC2, DSG2, DSP, DTNA, EARS2, ECSIT, ELAC2, EPG5, ERBB3, ETFA, ETFB, ETFDH, EYA4, FAH, FARS2, FARSA, FARSB, FASTKD2, FBXL4, FGF23, FH, FHL1, FIG4, FKRP, FKTN, FOXRED1, FTO, FXN, GAA, GATAD1, GBA1, GBE1, GDAP1, GFER, GFM1, GJA5, GLA, GLB1, GMPPB, GNAS, GNPTAB, GNS, GPC3, GSN, GTPBP3, GYS1, HADH, HADHA, HADHB, HARS1, HARS2, HBB, HCCS, HFE, HGSNAT, HJV, HMGCL, HMGCR, HPS1, HRAS, HSD17B10, IARS2, IBA57, IDH2, IDUA, ISCU, JPH2, JUP, KARS1, KCNH1, KGD4, KIF1B, KLF1, LACTB, LAMA4, LAMP2, LARS2, LDB3, LIAS, LMNA, LRPPRC, MAP2K1, MARS2, MFN1, MFN2, MGME1, MIB1, MLYCD, MMUT, MPV17, MRPL1, MRPL10, MRPL11, MRPL12, MRPL13, MRPL14, MRPL15, MRPL16, MRPL17, MRPL18, MRPL19, MRPL2, MRPL20, MRPL21, MRPL22, MRPL23, MRPL24, MRPL27, MRPL28, MRPL3, MRPL30, MRPL32, MRPL33, MRPL34, MRPL35, MRPL36, MRPL37, MRPL38, MRPL39, MRPL4, MRPL40, MRPL41, MRPL42, MRPL43, MRPL44, MRPL45, MRPL46, MRPL47, MRPL48, MRPL49, MRPL50, MRPL51, MRPL52, MRPL53, MRPL54, MRPL55, MRPL57, MRPL9, MRPS10, MRPS11, MRPS12, MRPS14, MRPS15, MRPS16, MRPS17, MRPS18A, MRPS18B, MRPS18C, MRPS2, MRPS21, MRPS22, MRPS23, MRPS24, MRPS25, MRPS26, MRPS27, MRPS28, MRPS30, MRPS31, MRPS33, MRPS34, MRPS35, MRPS5, MRPS6, MRPS7, MRPS9, MTFMT, MTO1, MTPAP, MTRFR, MYBPC3, MYH6, MYH7, MYL2, MYL3, MYLK2, MYOT, MYOZ2, MYPN, NADK2, NAGA, NAGLU, NARS1, NARS2, NDUFA1, NDUFA10, NDUFA11, NDUFA12, NDUFA13, NDUFA2, NDUFA3, NDUFA5, NDUFA6, NDUFA7, NDUFA8, NDUFA9, NDUFAB1, NDUFAF1, NDUFAF2, NDUFAF3, NDUFAF4, NDUFAF5, NDUFAF6, NDUFB1, NDUFB10, NDUFB11, NDUFB2, NDUFB3, NDUFB4, NDUFB5, NDUFB6, NDUFB7, NDUFB8, NDUFB9, NDUFC1, NDUFC2, NDUFS1, NDUFS2, NDUFS3, NDUFS4, NDUFS5, NDUFS6, NDUFS7, NDUFS8, NDUFV1, NDUFV2, NDUFV3, NEU1, NEXN, NF1, NFU1, NPPA, NRAS, NSD1, NUBPL, OGDH, OPA1, OPA3, PARS2, PC, PCCA, PCCB, PDGFRA, PDHA1, PDHB, PDHX, PDP1, PDSS1, PDSS2, PET100, PEX5, PGM1, PHYH, PIGT, PINK1, PKP2, PLN, PMM2, PNPLA2, PNPT1, POLG, POLG2, POMT1, PRDM16, PRKAG2, PRPS1, PSEN1, PSEN2, PTPN11, PUS1, RAB3GAP2, RAF1, RARS2, RBCK1, RBM20, RIT1, RMND1, RRM2B, RYR2, SARS2, SBDS, SCN5A, SCO1, SCO2, SDHA, SDHAF1, SDHAF2, SDHB, SDHC, SDHD, SELENON, SERAC1, SGCA, SGCB, SGCD, SGSH, SHOC2, SLC19A2, SLC22A5, SLC25A12, SLC25A20, SLC25A3, SLC25A4, SLC2A10, SMC1A, SNAP29, SOS1, SPART, SPEG, SPG7, SUCLA2, SUCLG1, SURF1, SYNE2, TACO1, TARS1, TARS2, TCAP, TFAM, TGFB1, TGFB3, TIMM8A, TK2, TMEM126A, TMEM126B, TMEM43, TMEM70, TMPO, TNFRSF1A, TNNC1, TNNI3, TNNI3K, TNNT2, TPI1, TPM1, TPM3, TRIM37, TRMU, TRNT1, TSFM, TTC19, TTN, TTPA, TTR, TUFM, TYMP, UBR1, UCP1, UCP2, UCP3, UQCR10, UQCR11, UQCRB, UQCRC1, UQCRC2, UQCRFS1, UQCRH, UQCRQ, VARS2, VCL, VPS13A, WARS2, WFS1, XK, YARS2
Column: EHF2-8-5560-s001.xls-bygene-GENE
Caption: confirmed the DES variant c.1216 (exon 6) C > T (p.R406W) (Supporting Information, Table **S1**)  Table S1. NHm1e gene lists  Click here for additional data file

Paper: PMC8712804
